Gene lists read by software from the paper's tables and supplementary files (Rummagene). Names were converted to human gene symbols, whatever the organism studied; row order is not kept.

Genes (6): GBA1 GDAP1 MCOLN1 MFN2 NPC1 TRPV4
Column: v1.xml-Table_1-Protein_role

Genes (5): JPH1 MCOLN1 NPC1 RAB7A TRPV4
Column: v1.xml-Table_1-Unnamed_4

Paper: PMC9357093
